Gene lists read by software from the paper's tables and supplementary files (Rummagene). Names were converted to human gene symbols, whatever the organism studied; row order is not kept.

Genes (49): HOXC4, NSUN7, TCEAL3, LHPP, REPS2, DTX1, ZNF704, ACRBP, FBXL2, TAFA5, NYNRIN, TSPYL2, RARB, SLC19A3, CEP126, SERTAD4, FBXL14, KCND1, TCEAL9, SORBS2, HIF3A, SYN1, SHANK2, RPS4Y1, STOML2, CDK20, PHB2, CYS1, UCN3, SOX2, NETO2, PHACTR1, PTPRS, KIF1A, FAM149A, EIF1AY, C8G, C1QTNF3, KLHL29, TF, STK33, FGD1, AMOTL1, PLTP, BEX3, RAI2, PIP4P2, DEPP1, DTX3
Column: 12672_2024_1534_MOESM7_ESM.pdf-0-Unnamed_0

Genes (22): ZNF407, ZNF416, AR, WDR49, NLRP10, DCHS1, BEND4, ERCC6, NCOA7, DLD, MAB21L2, RGPD4, USP25, OR2T2, BLM, SLC17A5, SEMA6D, KLHL28, NEUROD4, TRIP4, NBEA, NPAP1
Column: 12672_2024_1534_MOESM8_ESM.pdf-0-Unnamed_0

Paper: PMC11569313
